Paper: PMC8901457
Source: Rummagene, which extracts columns of genes from supplementary tables. Genes are given as human symbols even where the study used another organism, and not in the table's order.

Column: v1.xml-TABLE_2-TARGET
Genes (6): CD4, CD5, CD38, CD37, CD70, CD7
